Paper: PMC6138446
Source: Rummagene, which extracts columns of genes from supplementary tables. Genes are given as human symbols even where the study used another organism, and not in the table's order.

Column: v1.xml-Table_1-HUGO_Gene_Symbol
Genes (21): IFNG, IL12B, IL2, BDNF, HTR3A, CXCL8, SKA2, IL16, SLC6A4, IGF2, IL1A, COMT, MRPL35, IL18, DOCK2, FKBP5, TNF, NR3C1, IL10, DICER1, IL6
